Gene lists read by software from the paper's tables and supplementary files (Rummagene). Names were converted to human gene symbols, whatever the organism studied; row order is not kept.

Genes (5): ATP5PF, F2, F3, F5, F7
Column: IJPhS-70-776.nxml--Formulation
Caption: 20rpm, while clarity was examined through visual inspection. Different combinations tested are shown in **Table 1**  PYSICOCHEMICAL CHARACTERIZATION OF PLACEBO FORMULATIONSCodeF1F2F3F4F5F6F7

Paper: PMC3040872
